Source: Rummagene, which extracts columns of genes from supplementary tables. Genes are given as human symbols even where the study used another organism, and not in the table's order.

Genes (69): AFG2B, AP2M1, ASF1B, BUB1, CCNE1, CDC42BPA, CDCA5, CDT1, CELF3, CENPE, CHKA, CHMP1A, COPG1, CSE1L, EIF2S2, EIF3B, ELF3, ENTR1, ERCC6L, EXOSC6, FAM110A, FDXR, FOXM1, HARS1, HOXC13, HSP90AB1, ISYNA1, KARS1, KIF11, KPNA2, KRT8, KY, MARK2, MCM4, MED13, MEN1, MRGPRX2, MRPS5, NCAPD3, NHERF2, NME4, OBSCN, OBSL1, POLE3, POLR2I, POLR3A, PPP6R3, PSMD12, PTP4A3, RAD54L, RBM39, RRS1, SF3B3, SGF29, SLC1A5, STIL, STRN4, TAF13, TIMM17B, TOMM40, TOR1AIP2, TROAP, URI1, USP6NL, VPS4A, YIPF3, ZER1, ZGPAT, ZNF593
Column: pcbi.1004115.s003.xlsx-Sheet1-Table_S2
Caption: across 4 further independent data sets consisting of a total of 522 lung adenocarcinomas (**S2 Table**)  The genes utilised to construct the signalling entropy prognostic score in breast cancer, derived from the METABRIC discovery set.Genes are separated into those found to positively correlate with signalling entropy and those negatively correlated.(XLSX)  Click here for additional data file

Genes (10): ARAP1, CD3G, CD79A, CUL5, EPS15, F8, KIR2DL3, MYH10, PSTPIP1, WAS
Column: pcbi.1004115.s003.xlsx-Sheet1-Unnamed_3

Genes (40): AMH, ATP5F1B, CCNE2, CEACAM5, CENPK, CENPO, CFL1, CSNK2A1, DDIT4, DGCR8, E2F2, EZR, FAM110A, GRWD1, HELLS, IFT54, INHA, IRF2BP2, KIF2C, LNPEP, MARK3, MCM4, MELK, MRPL53, NAA10, NCDN, PCGF1, PCMT1, PSMB7, RPL26L1, RRM1, SGPL1, SMARCB1, SOCS7, STK35, TOP2A, TSSK3, TYMS, ULK1, ZNF239
Column: pcbi.1004115.s004.xlsx-Sheet1-Table_S3
Caption: with signalling entropy as well as the validation set derived SE score genes in **S3 Table**  The genes utilised to construct the signalling entropy prognostic score derived from the METABRIC validation set.Genes are separated into those found to positively correlate with signalling entropy and those negatively correlated, the genes which overlap with the discovery set derived set are highlighted in yellow. Also presented are genes which are prognostic independently of ER status and grade in both discovery and validation sets of METABRIC (middle table). Genes which are both prognostic and correlated with signalling entropy, independently of ER status and grade, in both discovery and validation sets of METABRIC are presented as the rightmost table.(XLSX)  Click here for additional data file

Genes (13): CD79A, DNAJB9, EPS15, FNBP1, GPX1, HOXA9, IQCN, MFNG, PSD, RGS18, SLC40A1, TNFRSF17, WBP4
Column: pcbi.1004115.s004.xlsx-Sheet1-Unnamed_3

Genes (1542): AARS1, AASDHPPT, AASS, ABAT, ABCA9, ABCD4, ABI1, ABTB1, ACACB, ACAD9, ACADM, ACOT7, ACOT9, ACTB, ACTN2, ACTN4, ACVR1B, ADA, ADAM11, ADAM15, ADAM17, ADAM28, ADAM9, ADCY2, ADD1, ADGRA3, ADGRB2, ADIPOR1, ADM, ADORA2A, ADORA2B, ADRA2A, ADRA2B, ADRM1, ADSS1, AFF1, AFG2B, AGA, AGAP2, AGL, AGO1, AGO2, AGRP, AGTR1, AHCTF1, AHNAK2, AIF1L, AIMP2, AIP, AKNA, AKT1, ALAS2, ALDH2, ALDH9A1, ALDOA, ALDOC, ALOX5, AMY2A, ANAPC4, ANGPT2, ANK3, ANKRA2, ANKRD12, ANKRD27, ANKRD28, ANLN, ANXA6, AOC3, AP1AR, AP2M1, AP2S1, AP4B1, APLP1, APOA1, APPL2, AQP5, ARAP1, ARFGAP1, ARHGAP15, ARHGAP18, ARHGAP19, ARHGAP21, ARHGAP6, ARHGAP9, ARHGEF12, ARHGEF16, ARHGEF18, ARHGEF3, ARHGEF4, ARHGEF5, ARHGEF6, ARHGEF9, ARID3B, ARIH1, ARL3, ARL6IP5, ARNT2, ARPC5L, ARRB1, ASB1, ASB6, ASF1A, ASF1B, ASIC1, ASPM, ASS1, ATAD2, ATF3, ATF7IP2, ATG16L1, ATG4B, ATM, ATOH1, ATOX1, ATP2A2, ATP5MG, ATP6AP2, ATP6V0A2, ATPAF1, ATPAF2, AUP1, AURKA, AURKB, AVEN, AVP, AZI2, B3GNT4, BAG4, BARD1, BATF, BCAR1, BCL2, BCL9L, BECN1, BEND5, BET1, BHLHA15, BIK, BIRC3, BIRC5, BIRC7, BKGD, BLK, BMP2K, BNIP3L, BNIPL, BRAP, BRF2, BRIX1, BRSK2, BSG, BSND, BTK, BTLA, BTRC, BUB1, BUB1B, BYSL, C5, CA9, CABYR, CACNB3, CACNB4, CALCR, CALY, CAMK1, CAMK1D, CAMP, CANX, CAPN2, CARD8, CARD9, CARF, CBX1, CBX2, CBX3, CBX7, CBX8, CCDC86, CCDC91, CCL19, CCNA2, CCNB1, CCNB2, CCND2, CCNDBP1, CCNE1, CCNE2, CCNF, CCNT1, CCNY, CCR6, CCT3, CCT4, CCT7, CD19, CD1A, CD1B, CD1C, CD244, CD3G, CD40, CD44, CD47, CD55, CD6, CD7, CD79A, CD79B, CD8A, CD8B, CD96, CDC123, CDC20, CDC25A, CDC25B, CDC25C, CDC34, CDC42BPA, CDC42EP1, CDC45, CDC6, CDCA3, CDCA5, CDCA7, CDH12, CDH19, CDK13, CDK14, CDK16, CDKL5, CDKN3, CDT1, CEACAM5, CEL, CELF2, CELF3, CELSR2, CENPA, CENPE, CENPF, CENPO, CEP55, CERT1, CETN2, CFHR5, CFL1, CFTR, CGNL1, CHAD, CHD1L, CHD5, CHD7, CHEK1, CHKA, CHMP1A, CHN1, CHRDL1, CHRNA4, CHRNB1, CHTF18, CIAPIN1, CIITA, CINP, CIP2A, CIRBP, CKAP4, CKMT1A, CKS1B, CLASP2, CLDN4, CLDN7, CLEC11A, CLEC2D, CLEC4A, CLEC4M, CLIC3, CLIC6, CLK1, CLK4, CLNK, CMTM8, CNMD, CNOT12, CNOT3, CNOT7, CNTRL, COG4, COL10A1, COL13A1, COL18A1, COL4A6, COL7A1, COPG1, COPRS, COQ9, CORO1A, COX4I1, COX5A, CPB2, CPM, CPT1A, CR2, CREB3, CREM, CRKL, CRLF2, CROT, CRYAA, CRYZ, CSE1L, CSF1, CSMD2, CSNK1D, CSNK1G3, CSNK2A1, CSNK2A2, CST3, CST7, CSTF2, CSTF2T, CTBP1, CTDSP2, CTDSPL, CTLA4, CTNNBL1, CTR9, CTSL, CTSS, CTTN, CUL3, CUL4B, CUL5, CXCL13, CXCL8, CXCR3, CXCR5, CXXC1, CYC1, CYFIP2, CYP11B2, CYP17A1, CYP1A1, CYSLTR1, CYSLTR2, CYTIP, DACT1, DBN1, DCP2, DCTN1, DCX, DDAH1, DDIT3, DDIT4, DDX19A, DDX23, DDX27, DDX39A, DDX4, DDX41, DDX56, DEF6, DERL1, DFFA, DGKD, DHH, DHX38, DIABLO, DICER1, DIP2A, DIXDC1, DKK2, DLG3, DLGAP5, DLX1, DMTF1, DMXL2, DNAJB6, DNAJB9, DNAJC5, DNMT3B, DNTTIP1, DNTTIP2, DOCK1, DOK3, DPF2, DPH3, DPM2, DPP3, DPY30, DPYSL2, DSCAM, DSCC1, DSN1, DSTN, DTD1, DUS2, DUSP10, DUSP16, DUSP6, DYNLL2, DYNLT3, DZANK1, E2F2, E2F6, EBI3, ECH1, ECT2, EDARADD, EDC3, EDEM1, EDN1, EDN2, EEA1, EFNA2, EGLN1, EHD3, EIF1AD, EIF2AK2, EIF2S2, EIF3B, EIF4E2, EIF4EBP1, EIF4G1, ELAVL1, ELF3, ELOA, ELOC, ELP1, ELP2, ELP3, ELP4, ELP5, EME1, EMSY, ENC1, ENO1, ENPP1, ENTR1, ENY2, EOMES, EPB41L3, EPC1, EPC2, EPCAM, EPHA2, EPHA5, EPM2AIP1, EPN3, EPRS1, EPS15, EPS8L1, ERAL1, ERBB2, ERCC6L, ERCC8, ERMAP, ERO1A, ESM1, ESR1, ETFA, ETFB, EVL, EXO1, EXOC6, EXOSC2, EXOSC4, EXOSC6, EXT1, EYA2, F12, F2RL1, F2RL3, F8, FA2H, FAM110A, FAM13B, FAM50B, FANCB, FANCD2, FANCM, FAR1, FAR2, FASLG, FBXL5, FBXO25, FBXO7, FBXW2, FBXW4, FCER2, FDX1, FDXR, FECH, FEM1B, FEN1, FGB, FGF10, FGF4, FGFR4, FGG, FIS1, FKBP1A, FKBP5, FLNB, FLT3, FN1, FNBP1, FOSL1, FOXA3, FOXF2, FOXM1, FRAT1, FRS3, FSHB, FUT1, FXR2, FYRD1, FZD6, G2E3, G6PD, GAB2, GABPB2, GABRA6, GADD45B, GADD45G, GAL, GAL3ST4, GAPDH, GAS7, GATA3, GATAD2A, GCGR, GCHFR, GCM1, GFER, GFI1, GFPT1, GGA2, GHRH, GHRL, GIPC1, GJA1, GJC2, GLRB, GLYCTK, GMEB2, GMFB, GMPS, GNAI1, GNB5, GNG7, GNGT1, GNRH1, GNS, GORASP2, GPAA1, GPAM, GPANK1, GPI, GPR151, GPR50, GPSM2, GPX1, GREM1, GRHL2, GRID2, GRIN3A, GRK1, GRK5, GRM4, GRM5, GRM6, GRWD1, GSK3B, GSPT1, GSPT2, GSR, GSTM2, GSTM3, GTF2H5, GTF2IRD1, GTF3C2, GTF3C3, GTF3C5, GUCY1A1, GUCY2C, GUSB, GZMA, H1-2, H2AC20, H2AC4, H2AX, H2BC15, H2BC26, HADH, HADHA, HAND1, HARS1, HAUS1, HBP1, HCLS1, HEBP2, HES1, HEXIM2, HEY2, HHEX, HHIP, HIPK2, HJURP, HK2, HLA-DMB, HLA-DOB, HLA-DPA1, HLA-DPB1, HLA-DRA, HMGA1, HMOX2, HNRNPA0, HNRNPAB, HNRNPDL, HOMER3, HOXA13, HOXC13, HOXD11, HP1BP3, HPN, HSD17B4, HSF1, HSH2D, HSP90AB1, HSPB1, HTATIP2, ICAM1, ICAM3, ICAM4, IDH2, IDH3B, IFNAR1, IFNG, IFNGR2, IFNW1, IFT20, IFT57, IGBP1, IGF1, IGF1R, IGFALS, IGFBP3, IGSF1, IGSF5, IL10RA, IL16, IL18R1, IL18RAP, IL1B, IL20RA, IL22, IL27RA, IL2RG, IL6ST, IL9, IMP4, INHBB, INPP5B, INPP5D, INSIG2, INTS10, INTS12, INTS9, IPO11, IPO5, IPO9, IRAG2, IRAK3, IRF4, IRF8, ISG15, ISL2, ISOC2, ISYNA1, ITGA10, ITGA4, ITGA5, ITGAL, ITK, ITPR1, ITPRIP, IWS1, JADE2, JAK1, JAK2, JAML, JARID2, JCHAIN, KANSL1, KARS1, KAT2A, KCNAB1, KCNG3, KCNK1, KCTD5, KDM4B, KEAP1, KHDRBS1, KIF11, KIF13B, KIF15, KIF20A, KIF23, KIF2C, KIF4A, KIF5C, KIR2DL4, KISS1, KLC3, KLF11, KLF12, KLF13, KLF6, KLHL9, KLRB1, KLRC1, KLRC2, KLRD1, KLRG1, KMT2E, KMT5A, KMT5C, KNDC1, KNL1, KPNA1, KPNA2, KRAS, KRIT1, KRT18, KRT20, KRT7, KRT8, KRT81, KSR2, KY, LAD1, LAMA3, LAMA5, LANCL1, LARP7, LAT, LAT2, LATS2, LAX1, LCN2, LCP2, LCT, LDHA, LEF1, LGALS4, LIME1, LIMS1, LIN28B, LIN9, LIPT1, LMNB1, LMNB2, LMTK3, LOX, LPP, LRATD2, LRP2, LRP3, LSAMP, LSM10, LSM8, LSR, LTA, LTA4H, LTB, LY6E, LY6H, LYPLA2, MACF1, MACO1, MAD2L1, MAF, MAF1, MAGEA11, MAGEE1, MAL2, MAN2A2, MAOA, MAP1B, MAP1S, MAP2K4, MAP3K14, MAP7D3, MAPK12, MAPK15, MAPT, MARK2, MARK4, MBD1, MBD5, MBNL1, MCM10, MCM4, MCM6, MCU, MDFI, MED10, MED13, MED13L, MED6, MEF2C, MEF2D, MEGF10, MELK, MEN1, MESD, METAP2, MFAP2, MFNG, MGAT3, MICAL1, MIER1, MIS12, MIS18BP1, MMP11, MPHOSPH6, MPIG6B, MRGBP, MRGPRX2, MRPL11, MRPL12, MRPL13, MRPL2, MRPL21, MRPL27, MRPL3, MRPL49, MRPL55, MRPL58, MRPS12, MRPS17, MRPS18A, MRPS2, MRPS30, MRPS5, MRPS9, MRTFB, MSH6, MSN, MTA1, MTA2, MTA3, MTFR1, MTHFR, MTIF2, MTMR7, MTMR9, MTX1, MX1, MXD4, MYH10, MYH3, MYH7, MYL9, MYO10, MYOF, MYOM1, MYOM2, MZT2B, N4BP3, NAB1, NAP1L1, NAT1, NAXE, NBN, NCAPD3, NCAPG, NCAPH, NCAPH2, NCOA3, NCOA4, NCOA7, NCOR1, NCR1, NCR3, NCSTN, NDFIP1, NDRG1, NDUFA13, NDUFAF2, NDUFV1, NDUFV2, NDUFV3, NECTIN4, NEDD4L, NEK2, NEK6, NELFE, NEUROG2, NFAM1, NFIC, NFIX, NFKB1, NFKBIB, NFRKB, NHEJ1, NHERF2, NIP7, NKD1, NLRP12, NLRP3, NME1, NME4, NMT1, NOB1, NOC4L, NOL3, NOL4, NOLC1, NOP56, NOS3, NOTCH3, NPY5R, NQO1, NR2C1, NR2C2, NR2E3, NR2F1, NR3C1, NRBP1, NRK, NRL, NT5C2, NTAQ1, NTRK2, NUB1, NUCB2, NUCLEOLIN, NUMB, NUP155, NUP62CL, NUP93, NUPR1, NVL, NXF3, NXN, OBSCN, OBSL1, ODF2, OGA, OGT, OIP5, OLFM3, OLFM4, OPRL1, OPTN, OR2AG1, ORC6, OTUB1, OXT, P2RX2, P2RY12, P2RY13, P4HA2, PA2G4, PADI2, PAEP, PAFAH1B1, PAG1, PAK3, PAK4, PANX1, PARP3, PAWR, PAX7, PBX1, PBXIP1, PCDH17, PCDH7, PCF11, PCGF1, PCGF5, PCM1, PCSK7, PCYT1A, PDCD1, PDCD2, PDCD4, PDCD6IP, PDGFB, PDHX, PDIA3, PDK1, PDK3, PDLIM3, PDLIM7, PDS5A, PDZD2, PDZK1, PELO, PEX13, PEX7, PFDN5, PFKL, PFKP, PGF, PGR, PHF12, PHF21A, PI4K2B, PI4KA, PIGU, PIK3CG, PIKFYVE, PIM2, PIN1, PISD, PITX1, PKD2L1, PKM, PKMYT1, PKN1, PLAU, PLAUR, PLCG2, PLCL2, PLD1, PLEC, PLGRKT, PLK1, PLK2, PLK3, PLK4, PLPP2, PLTP, PLXNB2, PLXNB3, PLXND1, PMAIP1, PMPCA, PNISR, PNOC, PNRC2, POLA2, POLDIP2, POLE3, POLR1G, POLR2C, POLR2D, POLR2I, POLR3A, POMC, POP1, POT1, POU2AF1, POU2F2, POU3F3, PPFIA2, PPFIBP1, PPM1G, PPP1R13L, PPP1R14B, PPP1R15A, PPP1R1B, PPP1R9B, PPP2R1A, PPP2R2A, PPP3CC, PPP5C, PPP6R1, PPP6R3, PPRC1, PRAME, PRC1, PRDM1, PREX1, PRKACA, PRKAG2, PRKAR2A, PRKCB, PRKCQ, PRKCSH, PRP4K, PRPF31, PRPF38B, PRPF40A, PRPH, PSD4, PSIP1, PSMB7, PSMC3, PSMD12, PSMD14, PSMD3, PSMD7, PSME3, PSME4, PSTPIP1, PTGDR, PTGER3, PTGES2, PTK2B, PTP4A2, PTP4A3, PTPN13, PTPN22, PTPN23, PTPN3, PTPN6, PTPN7, PTPRCAP, PTPRH, PTPRT, PTPRU, PTTG1IP, PUF60, PURA, PUS1, PWP1, QDPR, QPRT, QTRT1, RAB11FIP2, RAB11FIP4, RAB18, RAB1B, RAB25, RAB27A, RAB30, RAB3A, RAB8B, RABEP1, RACGAP1, RAD21, RAD51D, RAD54L, RALGAPA1, RALGAPB, RALY, RAMP3, RANBP6, RANBP9, RAP1A, RAP1GAP, RASAL2, RASGRP2, RASSF2, RBBP4, RBBP6, RBBP8, RBL2, RBM15, RBM24, RBM25, RBM39, RBM42, RBM45, RBM8A, RBMS1, RBP1, RC3H2, RCC1, RCN1, RCOR3, RECQL4, REL, RELB, REXO4, RFC1, RFC2, RFTN1, RFX5, RFXAP, RGS12, RGS4, RHOD, RHPN1, RHPN2, RILPL2, RIMS2, RIN2, RIPOR2, RND1, RND2, RNF138, RNF220, RPA1, RPA2, RPL13, RPP25, RPS21, RPS27L, RPS6KA4, RPS6KB2, RRAGA, RRAGB, RRAGD, RRBP1, RRM2, RRS1, RSBN1, RSRC1, RTN1, RUNX3, RUSC1, RUSC2, RUVBL2, RYR3, S100A11, S100A8, S100A9, S100P, S1PR4, SACS, SAFB, SCAF4, SCT, SDC1, SDCBP2, SDF2L1, SEC11C, SEC23IP, SEC62, SECISBP2, SEMA4D, SENP3, SENP5, SENP7, SERP1, SERPINA1, SERPINA4, SERPINB1, SERPINE1, SERPINE2, SERPINF2, SERPINH1, SESN1, SETBP1, SF3A3, SF3B3, SFMBT1, SGF29, SGMS1, SGO1, SH2D1A, SH3BGRL2, SHB, SHMT2, SIAH2, SIPA1L1, SIPA1L3, SIRT1, SIRT2, SKA1, SKA3, SKAP1, SKI, SKP1, SLAMF1, SLAMF7, SLC18A2, SLC1A5, SLC25A1, SLC25A10, SLC25A12, SLC25A17, SLC25A4, SLC27A2, SLC30A3, SLC30A9, SLC39A2, SLC3A2, SLC46A1, SLC4A1AP, SLC4A7, SLC6A1, SLC7A1, SMAD4, SMAD6, SMARCA2, SMARCAD1, SMARCE1, SMCHD1, SMG7, SMTN, SNRK, SNRPA, SNRPA1, SNRPB, SNRPB2, SNTB2, SNX1, SNX27, SOD1, SOX11, SPAG5, SPART, SPATA2, SPC25, SPEF1, SPEG, SPIB, SPINT1, SPMIP9, SPNS1, SPP1, SPRY1, SPSB1, SPTBN2, SPTBN4, SRC, SRGAP3, SRP19, SRPK2, SRSF5, SSR1, SSR4, SSX2IP, ST3GAL3, STAMBP, STAT3, STAT4, STAT5A, STAT5B, STAT6, STEAP3, STIL, STIM1, STIP1, STK3, STK4, STRADA, STRN4, STX1A, STXBP3, SUB1, SULT2A1, SUPT6H, SUPT7L, SURF6, SUZ12, SYBU, SYCP3, SYNC, SYT11, SYT6, SYT9, TACR1, TAF10, TAF13, TAF15, TAF1B, TAF6, TAF9B, TAPBP, TARS1, TBX2, TBXA2R, TCAP, TCOF1, TEAD1, TEAD4, TES, TFPI, TFPT, TFRC, TGFBR3, TGFBRAP1, TGOLN2, TH, THOC1, THOC3, THPO, THRB, TIFA, TIMM13, TIMM17B, TINAGL1, TINF2, TKT, TLE1, TLR8, TLR9, TMED10, TMEM132A, TMEM9B, TMPRSS2, TMSB10, TNF, TNFAIP1, TNFRSF10B, TNFRSF12A, TNFRSF13B, TNFRSF14, TNFRSF17, TNFRSF1A, TNIP2, TNNI2, TNNT1, TNNT2, TOMM40, TOP1, TOR1AIP2, TP53AIP1, TPD52L1, TPD52L2, TPI1, TPM2, TPRN, TPX2, TRAF4, TRAF7, TRAFD1, TRAIP, TRAPPC3, TRAT1, TREM1, TRERF1, TRIB1, TRIB2, TRIB3, TRIM11, TRIM32, TRIM39, TRIM69, TRIP10, TRIP13, TRIP4, TRMT1L, TROAP, TRPV6, TSGA10, TSHZ1, TSPYL1, TTC19, TTK, TTYH3, TUBA3E, TUBB3, TUBB4B, TUBG2, TULP1, TXNRD1, TYK2, TYRO3, U2AF1, U2AF2, UBASH3A, UBD, UBE2D3, UBE2I, UBE2J1, UBE2N, UBE2S, UBXN11, UHRF1, ULK2, UNC13B, UNC5C, UPP1, URI1, USP10, USP39, USP6NL, UTP20, UXS1, VAMP2, VAPA, VASN, VASP, VDAC2, VDR, VEGFC, VGLL2, VPS13A, VPS33A, VPS37A, VPS37B, VPS45, VPS4A, VRK1, VWA1, WAS, WASHC2C, WASHC3, WDR12, WIPF1, WNT3A, WNT7B, WWC1, WWOX, XAB2, XPC, XPO7, XPOT, XRN1, YARS1, YARS2, YIF1A, YIPF3, YIPF4, YKT6, ZAP70, ZBTB14, ZBTB32, ZBTB6, ZC3H14, ZC3H15, ZC3H18, ZC3HAV1, ZDHHC17, ZER1, ZFPL1, ZFYVE16, ZGPAT, ZIC2, ZKSCAN7, ZMYND10, ZMYND19, ZNF10, ZNF106, ZNF227, ZNF239, ZNF280D, ZNF302, ZNF33A, ZNF33B, ZNF408, ZNF41, ZNF462, ZNF510, ZNF541, ZNF559, ZNF593, ZNF598, ZNF707, ZNF76, ZPR1, ZSCAN20, ZWINT, ZZEF1
Column: pcbi.1004115.s004.xlsx-Sheet1-Unnamed_6

Genes (969): ABAT, ABCA3, ABCC8, ABCF1, ABL1, ABL2, ACADM, ACAN, ACMSD, ACSL5, ACTB, ACTC1, ACTN1, ACTR1A, ACTR8, ADAM2, ADARB2, ADCY5, ADIPOR1, ADNP, ADRA1B, ADRA2A, ADRA2C, AEBP2, AGAP2, AGL, AGTR1, AHSG, AICDA, AIFM1, AKIRIN2, AKT1, ALDH18A1, ALMS1, ALOX15, ALOX5, AMH, ANAPC16, ANGPT2, ANK2, ANKRA2, ANKRD12, ANKRD28, ANLN, ANP32B, AP2M1, AP2S1, AP3B2, APBA2, APH1B, ARFGAP1, ARFGEF2, ARHGAP15, ARHGAP26, ARHGAP9, ARHGEF3, ARID4B, ARIH2, ARL6IP5, ARL8B, ARPC2, ARPC5L, ARRB2, ASGR2, ASIP, ASPM, ATAD2, ATAD5, ATG12, ATM, ATP1A1, ATP2A2, ATP5F1B, ATP6AP2, AURKA, AURKB, AZI2, B3GNT4, B4GALT3, BAG6, BANF1, BARD1, BCAP31, BCAS1, BCL2, BET1, BEX1, BEX3, BGN, BLM, BNIP1, BSND, BUB1, BYSL, C1RL, C4BPB, C5, CA9, CACNB3, CAD, CAMKK2, CANX, CAPN3, CBLB, CBX2, CBX3, CBX7, CBY2, CCL13, CCL15, CCL23, CCN4, CCNA2, CCNB1, CCNB2, CCND2, CCNE1, CCNE2, CCNF, CCNG1, CCT2, CCT3, CCT7, CD1B, CD1C, CD33, CD3D, CD47, CD48, CD53, CD7, CD74, CD79A, CD81, CDC20, CDC25B, CDC25C, CDC42BPB, CDC45, CDC73, CDCA3, CDCA5, CDCA7, CDCA8, CDKL2, CDKN3, CDYL, CEACAM5, CELF1, CELF2, CENPA, CENPE, CENPF, CENPK, CENPO, CEP152, CEP55, CFAP68, CFH, CFL1, CFL2, CFP, CGNL1, CHEK1, CHRNB1, CHTF18, CHUK, CIP2A, CKS2, CLEC4A, CLIC6, CLK1, CLTCL1, CNOT6, CNP, CNTNAP3, COL4A1, COL4A2, COL4A3, COL4A6, CORO2A, CPLX1, CPN1, CPSF6, CPT1A, CPT2, CRABP2, CRHR2, CRIP1, CRY2, CS, CSE1L, CSK, CSN3, CSNK2A1, CSNK2B, CSRNP2, CSTF1, CTF1, CTNNA3, CTSD, CTSS, CUL4B, CUX1, CXCL12, CYP1A2, CYTIP, DACH2, DBN1, DCP1B, DDIT4, DDX23, DDX27, DDX41, DENND1A, DGCR8, DHX16, DHX9, DIABLO, DKC1, DLG3, DLGAP5, DLX3, DLX5, DNAJB9, DNM3, DNMBP, DNMT3A, DNMT3B, DNTTIP1, DOK2, DPM2, DPP3, DRAP1, DROSHA, DSN1, DTL, DUSP7, DYRK2, E2F2, E2F3, E2F7, E2F8, ECD, ECE1, ECT2, EEA1, EEFSEC, EIF2B2, EIF3B, EIF4G1, ELANE, ELF3, ELK4, ELMO2, ELOA, ELP1, ELP3, EME1, ENC1, ENO1, ENOX1, ENOX2, EP300, EPB41L2, EPHB3, EPHB4, EPHX2, EPOR, EPS15, ERCC3, ERCC6L, ERLIN1, ESM1, ETV4, EWSR1, EXO1, EXOSC2, EZR, F11, F12, F2RL1, F8, FAF2, FAM107A, FAM110A, FANCD2, FANCE, FANCG, FANCI, FAS, FBH1, FBLN1, FBXO5, FBXW11, FBXW2, FCER1A, FEN1, FES, FFAR2, FGA, FGF7, FGFR3, FGFR4, FGR, FHIT, FIBP, FKBP1A, FLG, FLNB, FLT3, FNBP1, FOS, FOXM1, FOXS1, FSCN1, FSD1, FST, FXR1, FXYD1, GABARAP, GAD1, GADD45A, GALT, GAPDH, GATA1, GATA2, GCA, GDF11, GDF9, GDI1, GDPD2, GGA2, GLRB, GLUD1, GMCL1, GMEB1, GMNN, GMPS, GNA12, GNG7, GPD1, GPI, GPR183, GPSM1, GPSM2, GPT, GPX1, GREM2, GRIA2, GRIP1, GRWD1, GSK3B, GSTM2, GSTM3, GSTM4, GTF3C1, GUCY2F, GYS1, GZMB, H2AX, HACD3, HACL1, HAUS7, HCFC1, HCFC2, HCK, HCRT, HDAC2, HELB, HELLS, HEXIM2, HHEX, HIF1AN, HIP1R, HIPK1, HIPK2, HIVEP1, HJURP, HK1, HLA-DMB, HLA-DPB1, HLTF, HMGB2, HMMR, HNRNPAB, HOXA9, HOXC10, HOXC13, HOXC9, HOXD12, HPN, HR, HSD17B10, HSP90AB1, HTR1D, HTRA2, ICAM3, IFI16, IFT54, IFT57, IGFBP5, IGLL1, IGSF5, IL15RA, IL16, IL17RB, IL18R1, IL18RAP, IL1B, IL1R2, IL20RA, IL27RA, IL2RB, IL2RG, IL6ST, ING4, INHA, INO80C, INPPL1, INSRR, INTS4, IPO4, IPO9, IQCN, IRAK3, IRF2BP1, IRF2BP2, ISG20L2, ITGB5, ITGB6, JAK2, JAKMIP2, JAM2, JAML, JCHAIN, JUN, KAT6B, KCNAB1, KCTD5, KDELR1, KDM5B, KHSRP, KIAA0513, KIF11, KIF15, KIF18A, KIF20A, KIF20B, KIF22, KIF23, KIF24, KIF2C, KIF4A, KIR3DL1, KL, KLC1, KLC2, KLC3, KLRB1, KMT5A, KNL1, KNSTRN, KNTC1, KPNA2, KRT19, KRT6A, KRT8, KYAT3, LAD1, LBX2, LCN12, LEO1, LGALS1, LHX9, LIF, LIG1, LIMK2, LIN9, LMNB1, LMNB2, LNPEP, LPA, LPXN, LRP2, LSAMP, LSM2, LY6H, LYPLA2, MAD2L1, MAF, MAGED1, MAGI3, MAN2A2, MAOA, MAP1B, MAP3K4, MAP3K7, MAPKAPK3, MAPT, MARCKSL1, MARK2, MARK3, MBTPS2, MCAM, MCHR1, MCM10, MCM2, MCM3, MCM4, MCM6, MCM7, MCU, MDN1, MED10, MED11, MED12, MEF2A, MEIS1, MELK, MFN1, MFNG, MICU2, MID2, MIER1, MIS18BP1, MITD1, MKI67, MNDA, MRGBP, MRPL27, MRPL53, MRPS16, MS4A7, MSL3, MTG1, MTHFR, MXD1, MXD3, MYCBPAP, MYCN, MYF5, MYL6, MYRIP, N4BP3, NAA10, NAA15, NABP2, NCAPG, NCAPG2, NCAPH2, NCBP2, NCDN, NCR3, NELFE, NEUROD2, NFE2L3, NFKBIZ, NKX2-2, NLGN1, NME1, NOC4L, NOLC1, NONO, NOP56, NOS2, NOSTRIN, NR0B1, NR2C2, NRSN2, NSD1, NSDHL, NUB1, NUCB2, NUF2, NUP153, NUP155, NUP50, NUP93, NVL, OCRL, ODF2, OGN, OIP5, OLFML3, OPRL1, OR8D2, ORC1, ORC6, OSBP, P2RX1, P2RY13, P2RY2, P4HA2, PA2G4, PAFAH1B3, PAK1IP1, PAK2, PAK3, PARK7, PARP2, PARP3, PARP4, PAX2, PBK, PBX1, PCDH17, PCF11, PCMT1, PCNT, PDCD2, PDCD6IP, PDGFB, PDLIM7, PDZK1, PEX11B, PGF, PGK1, PGR, PHC3, PHF12, PHF20, PHOX2A, PIAS2, PIGC, PIGS, PIGU, PITPNB, PKM, PKMYT1, PLA2G10, PLCE1, PLD1, PLEKHG2, PLK1, PLK4, PLP2, PLXNA3, PLXNB3, PNKD, PNMA2, POLA1, POLA2, POLD1, POLD3, POLE, POLR2H, POLR3A, POU2F1, PPARD, PPIL3, PPM1G, PPM1L, PPP1CA, PPP1R14B, PPP2R1A, PPP2R2B, PPP2R2D, PPP2R3A, PPP2R5C, PPP2R5E, PPP3CC, PRC1, PRDM15, PRDX5, PREX1, PRIM2, PRKAR1B, PRLHR, PRNP, PRP4K, PRPF4, PRRC2A, PRSS23, PRX, PSD, PSMB1, PSMB4, PSMB7, PSMD2, PTGER1, PTGER3, PTGES2, PTK2B, PTOV1, PTPN22, PTRH2, PURB, PWP1, RAB18, RAB1B, RAB3C, RAB3D, RAB8B, RABEP1, RABIF, RACGAP1, RAD51, RAD54L, RAE1, RALGAPB, RAMP3, RAPGEF5, RARA, RARS1, RARS2, RASGRP1, RASSF2, RASSF5, RBAK, RBBP8, RBL1, RBMX, RC3H2, RECQL4, RELN, REPS2, RERE, REST, RFC4, RFC5, RGS18, RGS4, RHOC, RHOD, RILP, RIMS1, RIPK1, RND1, RNGTT, RPGRIP1, RPL26L1, RPP40, RPS21, RPS27L, RPS6KB1, RPS6KB2, RRM1, RRM2, RRP12, RSBN1, RSF1, RSRC1, RTKN, RUNX1T1, RUSC1, RUVBL1, RUVBL2, S100A12, S100P, SAE1, SALL1, SAT2, SCAF1, SCAF4, SCAF8, SCAMP5, SCAND1, SCP2, SEC16A, SEC61A2, SEC61G, SEC62, SELE, SELL, SEMA4G, SEMA6A, SEMA7A, SENP5, SERP1, SERPINA1, SERPINA3, SERPINE1, SERPINF1, SF3B2, SF3B5, SFXN1, SGO1, SGPL1, SH2D1A, SH3D19, SHBG, SHC3, SHMT2, SIAH2, SIX4, SKA1, SKA2, SKP2, SLC16A10, SLC18A2, SLC25A1, SLC25A12, SLC25A20, SLC25A5, SLC27A2, SLC40A1, SLC4A1, SLC5A7, SLC6A3, SLX4, SMARCB1, SMARCD1, SMC2, SMC4, SMG7, SMPD3, SMS, SMTN, SNRPA1, SNRPB, SNRPB2, SNX1, SOCS3, SOCS7, SORBS2, SOX3, SP5, SPAG5, SPART, SPATA2, SPC25, SPDL1, SPINT1, SPRED2, SPRR2A, SPRY4, SPTBN2, SPTBN4, SRI, SRPK3, SSH1, ST3GAL4, STARD13, STAT4, STAT5A, STAT5B, STAU1, STC2, STIL, STIM2, STIP1, STK35, STMN1, STX11, STX1A, STX6, STX8, SUCLG2, SUMF1, SUMO3, SUPT6H, SURF4, SYNCRIP, SYNE1, SYTL1, TAC3, TACC3, TACSTD2, TAF13, TAT, TBC1D1, TBC1D7, TBCE, TBX19, TBX2, TBXA2R, TCERG1, TCP1, TEAD2, TERF2IP, TESK1, TEX10, TF, TFPT, TGFBR3, TIAM1, TIMELESS, TMEM132A, TMOD3, TMPO, TMPRSS3, TMSB10, TNFAIP1, TNFRSF11B, TNFRSF13B, TNFRSF14, TNFRSF17, TNIP2, TOLLIP, TOP2A, TOR1AIP2, TOR1B, TP53RK, TP73, TPX2, TRAF3IP2, TRAF4, TRAM1, TRIB2, TRIB3, TRIM24, TRIM3, TRIM32, TRIM36, TRIM37, TRIP13, TROAP, TSSK3, TSSK4, TTC3, TTK, TTPAL, TUBA1A, TUBA3E, TUBB, TUBB2A, TUBB4B, TUBG1, TXLNB, TXNIP, TXNRD1, TYMS, U2AF1, UBE2D1, UBE2I, UBE2S, UBQLN4, UBR1, UBXN4, UFD1, UHMK1, UHRF1, ULK1, ULK2, UMPS, UNC5CL, UTP14A, VARS1, VASN, VCAM1, VEGFA, VEZT, VIPR2, VPS11, VPS36, VPS37B, VPS37D, WAC, WASHC3, WBP4, XPNPEP1, XRCC3, XRN2, YWHAH, ZBTB33, ZBTB47, ZFYVE28, ZMIZ1, ZNF106, ZNF202, ZNF239, ZNF302, ZNF473, ZNF689, ZNF707, ZRANB1, ZWILCH, ZWINT
Column: pcbi.1004115.s004.xlsx-Sheet1-Unnamed_8

Paper: PMC4368751 (part 1 of 2)
